Paper: PMC6498074
Source: Rummagene, which extracts columns of genes from supplementary tables. Genes are given as human symbols even where the study used another organism, and not in the table's order.

Column: ajas-18-0473.nxml--Target_gene
Caption: that different miRNAs target the same gene, conversely, the same miRNA target different genes (**Table 2**)  Potential target genes of the partial miRNAs in sheep skeletal muscleMEF2CMYEF2IGF2CASQ1CDK4MYBL2MBNL1Sirt1FGF8
Genes (8): CASQ1, CDK4, FGF8, IGF2, MBNL1, MEF2C, MYBL2, MYEF2
